Paper: PMC5932415
Gene lists read by software from the paper's tables and supplementary files (Rummagene). Names were converted to human gene symbols, whatever the organism studied; row order is not kept.

Column: fcell-06-00040.nxml--Intended_target
Caption: TCR signaling. While MRT67307 was first described as an inhibitor of TBK1 and IKKε (IC**5**)  Publications in which MRT67307 was usedTBK1/IKKεTBK1SIK1SIK2SIK3SIKULK1ULK2ULK1/2
Genes (6): SIK1 SIK2 SIK3 TBK1 ULK1 ULK2
